Gene lists read by software from the paper's tables and supplementary files (Rummagene). Names were converted to human gene symbols, whatever the organism studied; row order is not kept.

Genes (8): MDM2, NUFIP2, PPP2R5E, RREB1, SLC39A6, TNPO1, TTYH3, VEGFA
Column: 41598_2023_38615_MOESM1_ESM.docx-0-Gene_Symbol
Caption: messenger RNA target genes of our six miRNA candidates using miRNet 2.0. We identified **1**  Supplementary Tables

Paper: PMC10356803
